Gene lists read by software from the paper's tables and supplementary files (Rummagene). Names were converted to human gene symbols, whatever the organism studied; row order is not kept.

Genes (25): ACTA2 P2RX1 KDM5A GSTA3 TMEM102 FAM8A1 RIMS3 ANKRD1 CTNNA1 EAF1 SRPK2 GALNT14 CCPG1 PRRC2C S100A14 SLC40A1 PELI2 TTF1 PCDH1 ETV6 MAN1A2 RSBN1 P2RY1 IGFBP2 STK3
Column: 41598_2022_14597_MOESM2_ESM.xlsx-Tab3-Identification_of_large_offspring_syndrome_during_pregnancy_through_ultrasonography_and_maternal_blood_transcriptome_analyses
Caption: Only reads which aligned to known genes of the bovine reference genome assembly ARS-UCD**1**  Supplementary Tables

Genes (9): PRRC2C PCDH1 S100A14 TTF1 KDM5A MAN1A2 RSBN1 ACTA2 SRPK2
Column: 41598_2022_14597_MOESM2_ESM.xlsx-Tab3-Unnamed_16
Caption: Only reads which aligned to known genes of the bovine reference genome assembly ARS-UCD**1**  Supplementary Tables

Genes (15): GP9 VOPP1 GPIHBP1 MAPK12 SOD3 SEZ6L MUCL1 COL27A1 GP5 PLXNB3 KRT72 PLPPR5 CLU DSTN SCGB1A1
Column: 41598_2022_14597_MOESM2_ESM.xlsx-Tab4-Identification_of_large_offspring_syndrome_during_pregnancy_through_ultrasonography_and_maternal_blood_transcriptome_analyses
Caption: Only reads which aligned to known genes of the bovine reference genome assembly ARS-UCD**1**  Supplementary Tables

Genes (24): RAB31 RANBP6 ETS2 SLC22A14 BMX NFIL3 IL1R2 MEGF9 CAPNS2 PITPNA VLDLR BST1 ADGRG3 ARG2 SHROOM4 CCL16 ALPL GLT1D1 PROK2 THUMPD3 MAB21L3 ATP9A GPR84 UPP1
Column: 41598_2022_14597_MOESM2_ESM.xlsx-Tab5-Unnamed_9
Caption: Only reads which aligned to known genes of the bovine reference genome assembly ARS-UCD**1**  Supplementary Tables

Genes (14): P2RY1 GSTA3 MSRB3 PELI2 MAN1A2 IGFBP2 TRPC6 SLC40A1 ETV6 LRRC3B PCP4 TMEM102 PIWIL2 AOX1
Column: 41598_2022_14597_MOESM2_ESM.xlsx-Tab6-Identification_of_large_offspring_syndrome_during_pregnancy_through_ultrasonography_and_maternal_blood_transcriptome_analyses
Caption: Only reads which aligned to known genes of the bovine reference genome assembly ARS-UCD**1**  Supplementary Tables

Genes (1955): SLC8A1 ESYT3 FAM174A IL6R MPL MRPS34 PRKG1 RXRA YAF2 SRRM1 ARHGEF17 SH3PXD2B CAPZB ZCCHC17 ZNF783 ASPSCR1 ENAM LRP12 IFIT5 HDDC2 MELK STARD10 HJURP BMX H2AC20 G6PC3 KANSL1 CRYBB1 RAB7B DST RPS13 ZBTB49 CSF1R ELN NME4 MYBPC2 ZNF579 EHBP1L1 CREB5 CDIP1 LRP5 POC1B MPIG6B RPL18 ATXN7L3B FGD6 SMIM33 INTS10 SFT2D3 ETFB DNAAF4 GPR25 LYL1 MKNK1 PROSER1 NEDD9 SLC8B1 MANSC1 ALYREF CREB3L2 RINL NR3C1 ASXL2 NXPH3 RASL11B TP53I11 INF2 CLN8 ADGRG3 GPANK1 XK COASY ACP5 PHLDA3 STK11IP TPM3 SNRPD3 SREK1 SNTA1 SKAP2 IGIP PDCD7 CD19 AKAP8L UPF2 RPL27 LYZ ITGAL COMMD6 ILF2 HHEX PARVG THSD1 TPST2 SIT1 TICRR PTPRCAP LRRC61 GUCY1A1 NAIP NDUFA13 MAF1 RAB34 SLC6A12 GTF2H5 ERMARD TBC1D9 CYTH3 RABEPK TAOK1 PHF14 AQP10 STMP1 RIC8A NIBAN3 ATF7IP NELFA ANTKMT E2F8 RAP1GDS1 SVBP GPT2 PSRC1 TNFSF13B SMARCA1 PDE4C ASF1B F2RL2 UBE3A KIDINS220 NSUN2 PFDN5 NAPRT ANKRD49 TLR5 NDUFS3 VNN1 ST6GAL1 FAM114A1 FKBP8 ACE ZYX GOSR1 MIPEP PHLDB3 MFGE8 NDUFB5 NBEAL2 EXOC3L2 RPS6KA3 GMPR2 GATA2 GNA15 SNCB COMMD5 TNRC6B KLK14 AHI1 PRRG2 TRAPPC8 RNF135 CXCL5 SLX9 TSR3 RPL23 ITGAD LPIN1 GPR141 MMS19 RUNDC3A SLC35B2 ENTPD5 MRPL46 NT5C KLF17 BAD BIRC5 DMWD NUDT16 TWF1 PARP3 FAM20A MAOA UEVLD NME3 SLC6A2 NDUFA12 ARL9 CD79A OARD1 SH3BGRL PSMA4 RPL13A CH25H MRC2 ANXA3 RPL36 SRRT MB21D2 EDEM3 SIGIRR ACVR2B DENND2A SNTB2 IL1RN CCDC61 KCNN4 EIF4E3 HNRNPAB EFHC2 ASRGL1 C1QTNF12 DCAF6 MYL6 DNAJC1 DMD MS4A8 NKTR SLC25A4 ECSIT F2RL3 MPND VPS28 MPHOSPH8 HIC1 RPS3 TNFRSF8 SNRNP25 GCDH TMLHE TDRD7 DAAM2 PRPF38B AMELX LSM10 NDUFB10 SNAPC2 BUB1B PARP8 ACOD1 SELENON PTTG1 HEXIM2 PCBP4 PPM1H UPK3B SLC45A2 RNF217 NRIP3 PFKFB4 VPS33B DTX1 NR2F1 SGSH FFAR3 GMFB LLGL2 ZMYND8 CCAR1 PURA SDHA EPHX1 DNAJC11 SP110 RTF2 PXDC1 GALNT3 DNAJC8 CPXM2 GATM NRG1 MIF GAS1 MAPRE2 ARMCX5 IL1B ATRN MCEMP1 DYSF TNFRSF1A C5AR2 PEAK3 RDX H3C11 FAM204A NEMP2 FMN1 ADAMTSL5 TEN1 NLRP3 METAP2 SF3B5 FUNDC2 ZCCHC13 RPL22L1 HLF ATG4D CWC15 S100A4 YWHAB ATP2B1 ERGIC2 DCUN1D4 EIF5B OTUB1 DLST CWC25 TGFBI RPLP2 PCSK7 GEMIN7 XG RNF214 HYOU1 PLXND1 SUFU GAB2 DMPK ELL2 KCNJ13 SLC6A4 UQCR11 DDI1 DHRS7B BCL7B LSM8 PYM1 USP8 TTC27 LRRC36 SGSM1 IRF2BP2 DNASE2 RAD23A FKBP1A CTBP1 SIRT5 RPS24 TAF12 IFIT2 BUB1 POLM TBCB MAP3K6 MFF PCK2 TBC1D22A HOMEZ PIKFYVE VPS26B NFE2 PRODH TREML1 CHCHD2 PIGA FUS TRPM7 LRRC1 MARCKSL1 TRAM2 AKIP1 EPSTI1 ORC5 COX6A2 LRRC57 AURKAIP1 RILPL2 DDAH2 NT5M SLC12A7 SLC36A1 GNE SLC35F5 JAM3 UBL7 ABCC5 RUNX1 MPP7 ZNF524 BMPR2 ALKBH4 S100A14 TMEM53 MRPL13 AMDHD1 MAPK13 YEATS2 FAT1 TMEM150B ACER3 SNRPB DEFB4A CCNB1 CACNB3 SNRPD2 THAP3 APOLD1 CDC6 FASTKD5 ALPL DISC1 TNFRSF13B UVSSA FRAT1 CRBN EMC9 NEDD8 CDK1 SHTN1 PELI1 PRCP RAD17 ANO10 PROK2 GADD45GIP1 ZFP91 RPL36AL P2RY12 CD101 MAP1LC3A NDUFS5 GNRH2 PAIP2 CCNA2 FRA10AC1 SLC7A6 MAP2 GNAZ VRK3 ZNF365 BRD4 SELENOH NINJ1 ATP5MF COMMD7 NAPG MRPS9 F5 ICOSLG CASP3 H2BC5 SART1 CNBP PHF23 PHIP AURKA CRADD ZC3H18 MKRN2 STAT5B MAML2 FAM133B TCOF1 CMBL DIP2B ZCRB1 ACP2 INPP5K COPS9 SORL1 CLEC1B MCRIP2 CDC42BPB MIER3 CDK5RAP3 FBXW7 MMD NOL4L RRM2 LYPD3 CFP MXD3 TRNT1 PBDC1 CCDC9 BRD7 CATSPER4 U2SURP MTSS1 STAB1 MGAM RAB11B HSPA6 CUX2 ANAPC7 PROCA1 DDX10 GRPEL1 SERTAD1 TEDC1 ARL6IP5 ACOT9 RHBDF2 PARK7 COX20 MIX23 NLRP12 GPR83 NDUFA7 MMP28 LTC4S RSL24D1 CSRP1 PABPC4 CTNND1 LGALSL CRY1 POLR1F TXNRD2 SPATA20 PF4 SLC15A1 MAGEH1 PSEN2 IKZF2 SLC16A11 RBM8A RAPGEF2 SSR4 FLAD1 TUBB1 LARP1 CLEC4A CCDC106 SPG7 SYNPO2 CPSF7 DDX27 ASPM MORN1 MAB21L2 PARVB RPL37 SLC35H1 PRXL2C ATP7A KIF20A NDUFAF4 GPR108 MAPRE3 DMAP1 BAG5 MMP25 HDGFL2 KLHL33 OSBPL2 EDF1 SLTM ATP5IF1 PSMB2 SYAP1 SIVA1 NRGN SREK1IP1 EVI2A SCYL1 HSD17B3 ZNF444 GNAL JHY RPS26 ARSA MRPL2 NDUFB7 S100A8 VAPB MUSTN1 POLR3GL ARL5C CENPS HOMER3 LAMA3 U2AF1 ATP5PO MINDY3 PHF5A STAT5A ATP5MJ TOMM20 OLR1 NDUFB3 SLC13A4 ACAD8 SAMD9 PNMA2 LGALS3 URM1 IQANK1 ARRDC4 CHPT1 EEPD1 IP6K2 SLC1A2 ZFYVE28 GPR19 CHD1L TUBA8 SMOX MR1 TBXAS1 ITPRID2 FCHSD1 NDRG1 DLG2 CDC42EP3 CLTB TEX2 RAF1 ERO1A GLRX2 ZFAND5 MYORG MAP3K8 CD37 FCGR3A IL1R1 SPICE1 MRC1 DENND1B RUFY4 BMP1 SNX1 KCNJ2 NAP1L4 ATP8B2 ACAD11 NSMCE3 LPAR3 HAUS4 RNF125 TTYH1 HASPIN NDUFA10 MEIS1 COX4I1 KCNS1 TET3 NUP107 CENPF DUSP2 OSCAR TENT5C EXOSC6 MBOAT1 SLFN14 TTBK1 S100A7 PACSIN3 USE1 RSBN1L DGKG ATP8B4 THAP4 ADGRE3 CACNA1S ESPL1 AMH LBH NUDT4 SELPLG NUSAP1 TECPR2 PDLIM2 LUC7L FOXM1 HGF KCTD10 TMEM147 SMIM24 SRL RPL37A DENND11 METTL6 NFU1 TMEM14C GBX1 BNIPL RUMY1 SRSF11 UXS1 MRPL21 SKIL ZNF580 MYL9 DYNLRB1 SLC30A7 SNUPN DNAJB12 CCNJL HMGB1 SLC30A4 FOXP3 PIN1 VAT1L HRH2 ANXA1 CWF19L2 EIF2S2 TYSND1 TMEM236 GPI PPP1R13L ABCA3 PHF19 CYP39A1 DSTN SNTG2 DPYD FABP5 PRR11 KEAP1 SLC67A2 PEBP1 AMY2B NACC2 TSR2 TGFA LTB4R RXRB RTF1 SIL1 CERS6 RASSF6 USP20 APH1B MKI67 TRPT1 ARAP3 NCOA3 ENOPH1 KHK WDR41 SLC13A3 NIPAL1 CLU WDR13 NCOA2 EMILIN2 ARHGEF40 CARD10 PEAK1 GAN GALC DAZAP1 CCDC102A DZIP3 WDR87 TEAD2 CHMP4A CD300LF TSNARE1 GPR35 ARL4D NOTCH3 ADAM17 CCR2 TMCC2 TMEM106C SAT2 TTF1 LYAR ARL5B MNS1 LEMD2 ZSWIM6 EGR2 AGPAT3 CD14 USP36 SLC11A1 POGLUT2 ATP6V0A1 SEM1 HYI BCL7C LRRC71 ATP5PF MLH1 SHKBP1 ARL11 MRPL58 CTNNBIP1 IAH1 KDM5B SS18L2 HES4 ZBTB21 KIF18B FNDC3B PPP1R7 IGF2BP3 GMPR DNMT3L VEZF1 ATXN7 FGD2 EGLN3 LMAN1 RAB27A AHCYL2 DRC10 SSRP1 RALBP1 PLEC CCDC18 TAC3 HPS4 KIF14 DENR MTHFD2L LY86 MTLN ZRSR2 ASPRV1 USP32 TUBA4A TARM1 TBC1D17 KDM7A WDFY3 TUBGCP6 ATP1B1 ACVRL1 SPATA25 TAF15 HTR7 NDRG2 MGAT1 LGR6 MSH3 TECR NDUFA11 ATP5F1E DHX16 ASS1 PLCD1 YPEL3 PRR5L DNAH9 POMK ADA GNL1 NDUFC2 HBB LILRA4 XDH GP6 CD1D RBM25 CWC27 SYT4 GSTA4 FOS ITGA4 HMGN3 RGS14 TRA2B TMEM11 B4GALT5 GNAO1 RPL7L1 GAK UBE2C COL5A3 MED18 ANAPC13 SP140 SMARCA4 RAB11FIP3 CAMLG LMTK1 USP33 MAML1 IFIT3 NHLH1 OSR2 BATF ANKRD12 ARMC5 UNC93B1 PDLIM1 LONRF3 MOXD1 FBXW4 THRAP3 KRTCAP3 DAGLA PLAC8 ENDOD1 FAM217B TMEM161A ZNF787 GFRA3 CNKSR1 TGS1 EEF1AKMT2 CLEC5A PHETA1 ZC3H7A SLC25A20 ARID4A CFD CIT ACSL6 AMPD3 ABO POLR3F CMTM7 SLC10A7 TGFB1I1 ZBTB37 STT3B ADGRB1 SYF2 WWC2 POLR2I POLR3K RSRC1 MYADM KCNN3 SNRPB2 MAN1A2 PTGER2 VMP1 ESF1 SACK1D TXNL4A DCUN1D5 EMC10 TRAF6 CCDC59 KAT14 PAM LRRC19 B3GAT3 NFIC HDAC11 COMMD4 TMEM64 KCNT1 RAPGEF6 SH2D6 MDP1 INTS9 PAX5 FGL2 TDRD9 CPT1C SMIM1 SYP TRIM47 CYLD IL12B F11R S100A1 PABPN1 EIF1AX LSM6 THYN1 TMEM184C LRRC41 NFE2L2 HNMT SERP1 SYNGR2 FASTK STRN4 SNX7 EXOSC9 RPL35A SRPK2 MZB1 LIMS1 ANKRD17 DAB2 PHYHD1 CHST11 LAMA5 TIAM1 PSMB4 SDC3 LPIN2 PREX1 CELF2 CHKB PADI4 API5 OTULINL PPP1R13B RABL6 ADAMTS2 ATP2A2 SELE DHRS7 ARHGAP28 UBXN2A DOCK4 COX17 INO80C ACVR1B SIRPA TMEM145 FOSL2 TPRA1 PRMT9 S1PR1 POLR2L SNRPC SMARCE1 FAM171A1 NDUFAF8 CCDC107 CDH23 MARCKS TIMM10 CCNDBP1 RPL27A ERN1 ARL13B GOLGA7B HAP1 DRC8 ATP5ME MTURN BRD10 CHCHD1 MEAF6 FAM161B GDA RPL22 TSPAN5 NIBAN2 SEMA3C LRP6 TNR OSBPL1A MRPL41 TOP3A CXXC1 SPN PAPSS2 GNA13 ORC1 ZNF697 CMC2 ARPC5L HOXD8 RAP1GAP ANKLE1 TNFRSF1B PFKL CALD1 TNRC6C PADI2 SMIM10L1 MMP19 DXO RNF223 MRPS33 DPY30 EHD3 RELL1 CYRIA ZNHIT6 PLOD1 UBXN4 SPTB TMEM238 ZNF629 SLC46A2 TRMT10C INCA1 RAPGEF1 BAZ1A IL10RA RPL35 SEMA4D RABEP2 ADPRS CDCA3 SEC14L5 GTPBP1 UBTD1 INPP1 TIPARP CXCR1 BRK1 SOD1 ILDR1 PLD1 MOCS1 TCEANC2 INCENP TCF4 UCHL3 ZNF33B SSX2IP ARMH1 ITCH CNOT11 PLBD2 RSBN1 PHPT1 MAFB RAB3D GGCT SIRPB1 UBE2J2 ARHGAP5 TPX2 ANXA9 PRKAR2B IL12RB1 TTC32 LRRC47 OIP5 BMAL1 DGCR8 UBE2F COX5A PLIN1 A3GALT2 ARRB2 PM20D2 SNX27 BCL2L1 HINFP TRDMT1 TMTC2 KCNK13 MRGBP DYRK3 GP9 SMAD1 INAFM2 DNASE1L3 SMCO4 PLXDC2 CERT1 SNF8 RYBP TM9SF4 SPAG5 MRPL54 SLC12A9 TOP2A CNKSR3 MRPL27 ETV3 FRMD4A DUT MATK DRAP1 CALM3 VSIR MYO1D TUB AHNAK2 TNPO3 MACROD1 CRYZ PLD4 CRIPT RNF149 NAPA RBBP6 NMRAL1 DNTTIP1 CEBPG TREM1 SMAD6 VWCE GPATCH1 GANC TCN1 VSTM1 CCNF HMGN5 LTBR ZNF333 CAMKK1 AQP9 SRP14 NEIL3 DSTYK HMGN1 LRRC25 ZNF318 RBMS1 IQSEC2 BST1 AP2A1 PAQR8 XYLB GJA10 CTDSP2 DENND1C NUP62 CHRM3 HERPUD2 MYLK TBX21 GPC2 GINS1 TYROBP FXYD3 RAP1GAP2 KRTCAP2 TMEM222 SLC2A6 BIN1 MRO GEMIN4 CMTM4 COPS6 SBF2 NUDT14 RFTN1 PIN4 TAF5L CD48 CCL16 CCNI PTPRB COA3 CELF1 PPFIA4 DCAF15 KIF23 MOSPD1 ADAP2 NOSIP IL4I1 CAMK2D PTPN18 VARS2 GPR68 CRIP3 SMAGP UBXN1 GXYLT2 CHI3L1 TMTC1 S1PR5 DYNLL2 RBPMS2 RTN4IP1 ATRAID SLC13A5 ABCC3 SPECC1 TRNAU1AP PPCS CCDC188 LENG8 ARHGAP45 ANKHD1 TMEM170B EMC6 PSMG3 SMAP1 TFEC P4HB GPR15 CHMP1A DUSP22 CCNB2 ITSN2 RRAGB SAFB2 MED4 C1RL SULT1A1 TLR4 COX6B1 SLC35F6 NDUFA1 SNX11 PPIL1 CD52 RPGRIP1 BANF1 DDX3X RGS2 TRIR CIRSR NSRP1 PNISR MAP2K7 LRRC24 PODN SMIM7 TADA3 PHF8 SIRT3 KNL1 NFAM1 MIA ASAH1 GRAP H2AZ2 GREB1L LY6G6F ADAT2 IFT74 ASL RXFP2 RSU1 BATF3 CD1E INAFM1 IGSF6 RAB28 RPL34 DNAJB6 OSBPL3 RAD50 SHE PRRT3 SNRNP70 LMO2 CA12 GUCD1 TMTC4 FN3K RETN SH3GLB2 ABHD12 CBLN3 GLIPR1 SNRPG ABCA10 MIEN1 CRAMP1 INO80D RNASEH2A ZW10 LRRC63 ZC3H12C FIS1 CRYBG2 TTC1 BBOF1 GPR34 SHROOM4 DAGLB SSC5D ITGB1 MOGAT1 SLC20A1 PDZK1IP1 PLIN3 ABHD17A DHX8 SPRED1 RPL13 SLC16A12 RPS28 DDX46 DOHH SSNA1 NRP2 RNF7 B3GAT1 NDUFA9 BBX RHOV UHRF2 ZBTB17 SUCLG1 ZNF414 LAMTOR4 NAGLU SLC16A5 FBXO10 LPCAT2 ADAM15 EPB41L3 MYO19 TIMM13 SLC39A8 VWF RARG CEP120 EPC1 MFSD6 MESP1 ANKRD34A ECT2 ATAD2B SLC2A9 FAM20C SNX16 DUSP6 VEGFB SELL UQCRB EVL AQP3 SMPD4 ANAPC16 CCR1 ANKRA2 CLK3 SGK1 HMGXB4 TMA16 ACTA2 NR2C2 VPS72 EVA1A LMF1 LIMA1 VLDLR ANP32B ARHGEF11 COX8A JAKMIP3 ZNF296 REXO2 CLCN6 GNB5 TRPM6 DSCAML1 CDA OPHN1 FAU TBC1D8B VCAN PPBP GYS1 SFT2D1 NDUFB8 TNFSF13 COL7A1 PRRC2B TSSK4 TGM2 UBAP2L DEPDC1 ABHD2 FXYD6 DHX30 MRPS26 CKAP2L MPST SLC22A15 NMB TNFRSF10D WIPI1 GPR27 SSB TFIP11 USP1 NUPR2 GNG13 PCYOX1L CCDC191 STARD7 NDC80 FNIP2 MTCL2 PCDH1 NRP1 CCDC15 MGAT5 IMMP2L ALPK1 TMEM51 PSMD1 PFDN2 NDUFB1 ZBTB47 MMP9 CACNA1A HIPK1 XYLT1 PSMG4 DNPH1 JAKMIP1 USP45 CDC20 IFFO1 CLHC1 SETD1B NRDE2 ENTPD1 TSC22D4 CENPA KRT72 NEXN RNASE13 CIMAP1B YTHDC1 UXT ZNF266 HINT1 RD3 UBE4A FHL1 ACADS LIF CSPP1 CDCA8 TGFBRAP1 TMEM265 MSR1 H3-3A TERT CDK2 TRIM65 KIF11 WDR25 DDB2 ZBTB20 FBXO33 CTSB VTCN1 ENPP1 NDUFS6 SIRPB2 STEAP4 CETN3 KCTD19 ARID4B SKP1 CHCHD10 NBDY CRY2 PTGFRN SARNP HYDIN GAB3 CDK3 PBX4 ABHD1 SCN4B CXCR2 PKP2 NAP1L1 MAPKAPK3 H2AC17 SSPN PRPF31 NHSL2 QDPR TMA7 PSMB9 ZDHHC3 S100A9 COLQ KLF4 ADGRG5 SLC33A2 ARB2A MYOF MAPKBP1 SCRT2 LSM3 NMT1 KDM5A FXYD4 NUMB PARPBP KLHDC8A SNRNP35 MERTK TBCC MED28 LGR5 CLEC4D LSG1 SMIM3 A4GALT IQGAP2 TMEM191C ELOB CLEC12A AK1 FKBP4 WWC3 MIGA2 ZBTB7A GPR137 MPV17L NCOR1 NUP35 EPAS1 LARGE1 TBC1D2 P2RY13 FCN1 IL3RA SH2B2 TRPS1 DKC1 OCSTAMP KREMEN2 FARS2 UIMC1 BABAM1 TBCA FADS3 EIF1AD SP1 HP ARL6IP4 STK39 MED19 RNF14 B3GNT3 KLHDC4 PRR13 TNRC6A MGST1 MRM1 NIT2 ELF4 PRPF40A NECTIN1 GABPB1 IFITM3 SOWAHD PDRG1 FRZB TEPSIN BTD RBM4 RBMX2 BRD9 UQCRH ARHGAP27 COQ2 TOMM22 PUDP PRRC2C B3GALT6 ATXN7L1 BAHCC1 RSF1 LRFN1 RPL12 SYVN1 CDH10 CALCRL ARFRP1 GRAMD4 ARHGAP11A METAP1D RPL21 TFF2 ITGB3 PLBD1 DTNBP1 BBIP1 TMEM43 CEBPZOS ZNF653 RB1 CA5B CCDC32 MISFA USP30 ZNF212 TMEM42 EXOSC3 ATP11A OST4 DNAJC7 VIM LRP1 KNOP1 WFS1 TMEM128 CDCA2 PHF20 DENND10 ATP5MG KCNC4 JCHAIN TMEM38A DAP BCAP29 PRCC CLEC7A ANKRD35 SETD5 CLPP PTPDC1 ANXA8L1 NDUFS7 WDCP AKAP5 TAF3 SLC25A14 SYT9 TRA2A ARPP19 PLCB3 HERPUD1 ISY1 LIPA BEST2 BTBD3 ITPA NLRP1 MRPL1 MKNK2 PPFIBP2 MAP9 MRPL11 STK4 CLIC2 DHRS3 NTN4 THRB MTG1 SMIM11 VNN2 PSMD7 RPS16 TK2 MAP4K1 EIF3J DUSP16 BMF SLC35D2 SH2D1B HSF2BP SH3BP5 C3 SEC24D IL6ST H2AC21 MCC ORMDL3 HNRNPM SLC7A5 ABRACL HAL FOXK1 TOM1L1 BOD1 FLT3 ZKSCAN2 SCAMP5 TM7SF2 PPP6C SAAL1 TADA2B COX7C ESR2 KLF10 NAGA COA5 TMEM144 UQCC2 ARFIP2 XIAP U2AF2 GKAP1 SCAND1 YJU2B LUC7L3 RP9 SNRK MYL12B EPN1 IL22RA2 MYO18B LTO1 STX6 PYGB FOXQ1 WWP2 PDE3A LPO MICAL2 RAP2B ARHGAP26 KCNA3 RAB26 UPF3B DPCD POU2F2 CXCL3 HBP1 NUCKS1 UCHL1 RPS12 CCM2L DRAM2 ADAM11 NECAB3 NLRP13 DYNC1I2 KIF2C PSMC5 DERL3 CYB5D1 VPS16 RBM6 VDAC3 SUGP1 DDX55 RRP1B NFIX CACNB1 KDELR3 KLF7 SLIT3 NOB1 APRT MRPL23 SERPINE1 RAMP3 MXD1 LAG3 PILRA PPIE TSPAN17 IMP3 PPTC7 NOD2 UTP3 SPINK9 MICAL1 DGUOK PLEKHB1 USP11 SRSF12 LIN37 CCR6 TRAF3 PARL ERICH5 CLEC1A UBE2D2 GPATCH4 TMED10 KREMEN1 ATRX TMBIM1 CLCN4 TBC1D12 TNFSF10 RAMP2 PSMB8 BEST1 NKAP SLC17A5 KCNK17 SHCBP1 TTLL7 MRPL39 POLD2 SLC7A10 ANAPC15 SIGLEC8 CD74 CRYM RASSF4 UBE2V1 ARHGEF10L CRYL1 CCDC51 ATP6V0E2 DLGAP5 TTYH2 GAS2L3 CCKAR PPP6R1 SCAF1 ENSA PPIG DOCK1 CYTIP DNAJC2 MOCOS SHANK2 AASS GNAS PPP1R14A ENPP5 SMIM12 MRPS11 GBP5 RPS23 ATF7 PHC2 EPPK1 TMEM256 CHD7 STING1 FUT7 BTBD19 ARHGAP29 FAM178B USHBP1 AURKB CCDC9B SF3B6 POLE4 SNX24 PSMB10 HIP1 INPP4B DYNLT1 THOC2 NDUFA5 PSTPIP2 ARNT KCNE3 ARHGDIB PTP4A2 RPS6KA4 LEO1 RNF122 LDLRAD3 TMEM200B QTRT1 RWDD1 P2RX3 LARP7 SLC16A6 BATF2 NEMF ARHGAP31 XCR1 GDF1 ACAP2 MRPS14 ADAMTS12 GPS2 C2 SLC27A1 EMC1 RPS3A IFT27 DRAM1 CRYBG3 PGBD2 DECR2 CDKL1 TFEB WLS GAR1 CHD2 IL1RAP SLC35G2 WBP4 SCML2 SLC2A11 CRCP ACIN1
Column: 41598_2022_14597_MOESM2_ESM.xlsx-Tab6-Unnamed_8
Caption: Only reads which aligned to known genes of the bovine reference genome assembly ARS-UCD**1**  Supplementary Tables

Genes (20): CTNND2 SH3GL3 GABARAPL2 GJA10 COTL1 SEC16B IL4I1 GSTA3 NRIP3 SEZ6L S100A1 MUCL1 CRYBA1 TMEM232 TUBA4A SOX9 ATRNL1 PLPPR5 GALR1 ABCB4
Column: 41598_2022_14597_MOESM2_ESM.xlsx-Tab7-Identification_of_large_offspring_syndrome_during_pregnancy_through_ultrasonography_and_maternal_blood_transcriptome_analyses
Caption: Only reads which aligned to known genes of the bovine reference genome assembly ARS-UCD**1**  Supplementary Tables

Genes (157): PLPPR5 ALG14 DNMT1 ELP2 ELK4 CALD1 SH3GL3 SLC25A17 PRDM4 SRXN1 GLRX IPO5 NRIP3 ATM GCC2 SMOX REV3L FEM1B VWF TAF4B CLTB MINDY3 ARHGAP1 XK PDZK1IP1 BRK1 CLU ING5 DYRK3 FBXO45 UQCR10 SNCB GNAS SNRNP27 EIF4EBP2 ANKRD52 ESYT3 MAPRE3 XPR1 PFN2 DHX33 MED30 KXD1 DENND2A RBPMS2 PPP1R14A ABCB4 S100A1 DYNLT1 HBB NBAS GABARAPL2 F2RL3 ILK NEK9 PDHA1 TMCC2 COTL1 CNKSR3 LY6G6F GPR107 DAPK2 TOM1L1 MAPRE2 GJA10 RAMP3 IL4I1 LRRC58 PARVB GALR1 H3-3A BIRC6 REEP2 ATP5IF1 GOLGA7B MTREX MYL9 FSTL4 EGLN3 SYNPO2 ENDOD1 SMC1A DDAH2 SOD3 ZYX CCNI AK1 FXYD4 AOC3 MTURN KIAA1328 MBTPS1 SEC14L5 TSPAN17 GNG11 RASSF6 RPSA MYLK FOXJ2 APOLD1 CPXM2 NREP KRT72 VCL PTPN14 AP1M2 SPIRE1 GMPR CROT CEMIP ILDR1 LGALSL COMMD6 TMEM232 VGF GPIHBP1 TNKS SLC13A4 TUBB1 LARP1 CARD10 GGCX ITGB3 F11R GATM ARHGAP28 ZFYVE9 GP9 THUMPD1 YEATS2 PACSIN3 KIRREL2 GP6 MPIG6B CFAP91 PF4 GTF3C4 GSTA4 MRPS6 C2CD3 FAM178B CASP8AP2 ABHD12 MTOR LTC4S TGM2 TSPAN7 FAN1 PDLIM1 KLF12 GP5 TAC3 RO60 ZSCAN25 PLXNB3 MPL FHL1
Column: 41598_2022_14597_MOESM2_ESM.xlsx-Tab7-Unnamed_8
Caption: Only reads which aligned to known genes of the bovine reference genome assembly ARS-UCD**1**  Supplementary Tables

Genes (11): GABARAPL2 S100A1 ABCB4 TMEM232 PLPPR5 NRIP3 COTL1 IL4I1 GJA10 GALR1 SH3GL3
Column: 41598_2022_14597_MOESM2_ESM.xlsx-Tab7-Unnamed_16
Caption: Only reads which aligned to known genes of the bovine reference genome assembly ARS-UCD**1**  Supplementary Tables

Genes (12): CEP162 BMX ALPL SLC22A14 CXCL8 GPR84 SLC20A2 PCDH8 RBM44 SHROOM4 EFHB GLT1D1
Column: 41598_2022_14597_MOESM2_ESM.xlsx-Tab8-Unnamed_8
Caption: Only reads which aligned to known genes of the bovine reference genome assembly ARS-UCD**1**  Supplementary Tables

Genes (9): PCDH1 CUX2 CRABP1 ADGRE3 SEZ6L RBM46 RAB34 LPO ARMH4
Column: 41598_2022_14597_MOESM2_ESM.xlsx-Tab9-Identification_of_large_offspring_syndrome_during_pregnancy_through_ultrasonography_and_maternal_blood_transcriptome_analyses
Caption: Only reads which aligned to known genes of the bovine reference genome assembly ARS-UCD**1**  Supplementary Tables

Genes (11): RAB39B OCLN CUX2 PCDH1 RAB34 CRABP1 SEZ6L HAP1 LPO RBM46 ADGRE3
Column: 41598_2022_14597_MOESM2_ESM.xlsx-Tab13-Identification_of_large_offspring_syndrome_during_pregnancy_through_ultrasonography_and_maternal_blood_transcriptome_analyses
Caption: Only reads which aligned to known genes of the bovine reference genome assembly ARS-UCD**1**  Supplementary Tables

Genes (6): LTBP4 AOX1 RAB34 ADGRE3 PCDH1 HAP1
Column: 41598_2022_14597_MOESM2_ESM.xlsx-Tab13-Unnamed_8
Caption: Only reads which aligned to known genes of the bovine reference genome assembly ARS-UCD**1**  Supplementary Tables

Paper: PMC9217928
